Source: Rummagene, which extracts columns of genes from supplementary tables. Genes are given as human symbols even where the study used another organism, and not in the table's order.

Genes (121): ACAT2 ALDOC ANXA1 APOE ARHGAP31 ARHGEF2 ARRDC4 ASNS BRD7 BST2 CAPG CBS CCPG1 CDC42BPA CLDN1 COMMD9 CRYAB CTH CXCL8 DDIT3 DDIT4 DDR2 DHCR24 DKK1 DNER EHD2 ELAC2 ENO2 ERBB3 FHOD1 FLRT2 GADD45A GK3 GLS GRB10 GTPBP2 H1-1 H2AC25 HLA-DMA HMGCS1 HSPB1 ID1 ID3 IFI30 IFIH1 IFIT1 IL24 KCNG1 KIAA1586 KIF20A KRTAP19-1 LGI3 LIN7C LRIF1 LSM8 MAP3K11 MCAM MEPCE METTL4 MICA MMACHC MPDU1 NCALD NFYB NNMT OAS2 OCA2 ODC1 OR51B4 PBRM1 PCDHB16 PCDHB5 PCK2 PI15 PIMREG PLA2G15 PLOD2 PMAIP1 POLR2A PPP1R15A PRKAB2 PYGB PYROXD1 RAD51AP1 RAPH1 RCAN1 RNASEK RPS27 S100A1 SECTM1 SEMA6A SEPTIN9 SERPINB8 SERPINF1 SESN2 SLC1A4 SLC38A2 SLC45A2 SLC7A11 SMCHD1 SPARC SSX2IP SYNE1 TBL1X TCEA1 TM4SF1 TMX4 TNFRSF19 TOM1 TRIB3 TRPM1 TUBA1A TXNIP UBQLN4 UPF3B USP1 VEGFA WFDC1 ZC3H13 ZNF195 ZNF770
Column: 1476-4598-7-92-S1.doc-0-Gene_Symbol_Ensembl_Transcript_ID
Caption: probed and scanned arrays (two technical replicates were analyzed for the three conditions: KRASWT, KRASG**1**)  Additional file 1Table S1. Probe sets significantly regulated by KRASG12V and KRASG12D Vs KRASG12WT in Colo741 cell clones. Probe sets ID, with relative gene symbols or Ensembl Transcript ID, significantly regulated by KRASG12V or KRASG12D in Colo741 cell clones, as determined by using SAM software with multi-class analysis. Q-values were calculated using the two-class, unpaired, option with the additional requirement of at least a 2-fold change in gene expression, relatively to KRASWT-expressing clones  Click here for file

Genes (17): BST2 DDIT3 FDFT1 GAPDH HMGCR HMGCS1 HSPB1 KRAS METTL4 OAS1 SEMA6A SESN2 SMCHD1 SYK TM4SF1 TRIB3 VEGFA
Column: 1476-4598-7-92-S7.doc-0-Gene
Caption: common exon-exon splice junction by the Primer Express software (Applied Biosystems) (see Additional File **7**)  Additional file 7Table S3. Sequences accession numbers and primers  Click here for file

Genes (42): ACAT2 ADGRG1 APOE ARRDC4 BST2 CAPG CDK6 CXCL8 ERBB3 FAM20C FDFT1 H2AC25 HMGCR HMGCS1 HSPB1 IDI1 IFI27 IFI44 IFI6 IFIT1 IFITM3 IL24 KRTAP19-1 MICA MMACHC MSMO1 OAS1 OAS2 OAS3 S100B SEPTIN3 SEPTIN9 SERPINF1 SLAMF9 SLC1A4 SPHK1 SYK TM4SF1 TXNIP VGF WFDC1 WWC3
Column: 1476-4598-7-92-S2.doc-0-Gene_Symbol_Ensembl_Transcript_ID
Caption: probed and scanned arrays (two technical replicates were analyzed for the three conditions: KRASWT, KRASG1**2**)  Additional file 2Table S2. Probe sets ID significantly regulated in KRASG12V Vs KRASG12D transfected Colo741 cell clones. Probe sets ID, with relative gene symbols or Ensembl Transcript ID, significantly regulated in the comparison between the clones bearing the KRAS mutations (G12V and G12D). Q-values were calculated as in table S1  Click here for file

Paper: PMC2615043
